Paper: PMC13092291
Gene lists read by software from the paper's tables and supplementary files (Rummagene). Names were converted to human gene symbols, whatever the organism studied; row order is not kept.

Column: v1.xml-Table_1-Gene
Genes (10): VPS13C, SYNJ1, CRLS1, PLA2G6, SNCA, ELOVL7, GBA1, DGKQ, SREBF1, FASN
